Paper: PMC2925473
Gene lists read by software from the paper's tables and supplementary files (Rummagene). Names were converted to human gene symbols, whatever the organism studied; row order is not kept.

Column: v1.xml-Table_I-Gene_Name
Genes (14): KLF4 KLF9 KLF12 KLF5 KLF11 KLF2 KLF13 KLF15 KLF8 KLF10 KLF7 KLF3 KLF6 KLF17

Column: v1.xml-Table_I-Alternative_Names
Genes (10): KLF3 KLF15 KLF4 KLF12 KLF9 KLF5 KLF2 KLF7 KLF13 KLF8
